Paper: PMC7884823
Gene lists read by software from the paper's tables and supplementary files (Rummagene). Names were converted to human gene symbols, whatever the organism studied; row order is not kept.

Column: table1.xls-Table_S1-Table_S1_Correlation_between_the_prognosis-related_genes_and_hallmark-related_cancer_pathways; table1.xls-Table_S2-Table_S2_Correlation_between_prognosis-related_genes_and_CC_MF; table1.xls-Table_S2-Unnamed_6
Caption: Click here for additional data file
Genes (15): DUSP2, DHCR24, ATOH8, ANLN, CRTAC1, FASN, CYP1B1, KRT14, PAQR4, H1-2, H2AC20, EGR2, ID2, PLPPR4, LGALS4

Column: table1.xls-Table_S3-Table_S3_DEGs_and_overlapping_genes_in_cluster1_2_and_high-_low-risk_cohorts
Caption: Click here for additional data file
Genes (543): BICDL2, PLIN5, PTHLH, NADSYN1, CNN1, LAMC2, SERPINB9, GZMB, TMT1A, CAVIN1, SPARC, IGF2BP2, PLS3, CXCL11, FSTL3, CCN4, SORL1, TEAD4, ADAM19, CYP2J2, C1QC, CCL13, COL6A1, KRT6A, SECTM1, FAM20C, BTBD16, APOE, THBS1, AKR1C3, CALD1, AQP3, SERPINB3, GATA3, MT1X, FBN1, TMEM45A, PNMA1, PDLIM3, CYP4B1, CYP3A5, PPM1N, UPK1B, GATA2, FABP6, FN1, COMP, FAAH, BCAM, HLA-DQA2, CDKN2A, BNC1, CRH, IDO1, TUBB2A, CTSH, CLCA4, GNB4, PRF1, EGFR, MMP11, UPK2, BCAT1, CPVL, FCGR2A, CYP4F8, ID4, VCAN, SLC44A4, TMPRSS2, S100A7, SACK1D, CLMP, MAFB, SERPINF1, MAGEA3, GAS1, VIM, CXCL1, HLA-DMB, INA, BMP7, CALU, GRHL3, TNFRSF18, ANXA3, FKBP10, DUSP2, S100A8, TMC4, IFI6, FXYD3, CAPS, ARL4C, KLHDC7B, IFITM3, PDPN, SPP1, TMC7, EPN3, IL20RB, SRGN, HLA-DPA1, DHCR24, COL1A1, COL5A1, TSPAN8, RBBP8NL, MSN, CTHRC1, ICAM1, SELPLG, BHMT, BCAS1, TMEM176B, POF1B, CRTAC1, HCK, ZBTB7C, GPX8, LCP1, GPRC5C, MRC1, THBS2, PLEK, MSLN, CDA, C3, GBP5, CCL2, PMP22, CCN2, PLAU, GJB2, ME1, THEM6, BMAL2, LY96, FLNA, COPZ2, DCN, CAPNS2, CYP1B1, GAS6, COL10A1, S100A6, KLK5, NEK6, EVPL, GFPT2, ANXA6, MFAP2, RAMP1, KRTDAP, LGALS4, HLA-DQA1, SERPINA1, TBX3, SCNN1G, TMEM184A, SCNN1B, RNF128, GOLT1A, FOXA1, CERCAM, GLIPR2, KLK6, S100A10, GPR68, ISLR, COL5A2, RAB31, TNFAIP2, CCL18, PTPRR, SIGLEC15, TPM1, REEP6, CCDC80, COL16A1, EMP3, SAMHD1, MMP28, RBP1, HAS3, TM7SF2, SPON2, COL12A1, SULF2, KCNJ15, PRRX1, ERN2, GBP1, OSMR, SLC14A1, RHBG, EPHB6, SERPINE1, CPXM1, C1QB, LAPTM5, DEGS2, HES2, RAB15, ABCC3, IL2RG, KRT7, SERPINB2, CCL21, GPR15LG, TSPAN12, SEMA3F, NSG1, ID3, NCF2, RCN3, LYZ, PLA2G2A, FXYD4, SSH3, TREM2, SFRP2, HLA-DRB1, LUM, MARCO, HLA-DRB5, PADI3, CAMK2N1, OLFML2B, ALDH1L1, MS4A6A, SYT8, AHNAK2, RGS1, INHBA, ACER2, SLC7A5, MAGIX, ERICH5, SEMA6A, CXCL13, KRT14, ST3GAL4, CCL5, PI3, MGP, TESC, PSMB9, CYP4F22, HPGD, PLAAT4, LRIG1, MFAP5, TXNRD1, SPOCD1, ALDH1A1, MAOA, HLA-DQB1, AGR2, TGFB3, VIPR1, LOX, MT-ND6, ANXA10, COL1A2, CXCL10, S100A5, CD109, IGF2, SPRR2A, MTHFD2, DSC2, CDC42EP5, RGL3, SPRR2D, CTSK, PPFIBP2, ACTG2, RHOD, MSX2, WARS1, C12orf75, STAT1, RRAD, SIRPA, PTGIS, COL3A1, TIMP2, CAPN5, CHP2, MT1G, PLA2G2F, BGN, CASQ1, TNC, CD53, CD163, CD14, SPRR1B, ALOX5, FABP4, ADAMTS2, COL8A2, CXCL9, BTG2, RHPN1, ADAM12, SLITRK6, C5AR1, CHST15, PCP4L1, ENTPD3, PRR15, ATOH8, CYBB, DPYSL3, S100P, ASPN, GZMA, SOX9, NCOR2, KRT13, KRT16, C1S, KRT5, ALOX5AP, CAPN8, BHLHE41, AIF1, ACTN1, UPK1A, CYP24A1, RNASE6, CNN3, MMD, SHH, HSD17B2, MFAP3L, KRT6B, IGLL5, MYL9, CALML5, FCER1G, LGALS1, AKR1C2, FBLN2, LRRC15, BCL2A1, TUBB6, TAP1, TBX2, HOXB3, HID1, TYMP, MAL, DPT, SERPING1, TNFAIP6, GPX2, TRNP1, IL32, ANXA1, PTGS1, ID1, IFITM1, TMEM176A, SPTSSB, CTSL, ITGA5, FLNC, MT2A, PMEPA1, SAA1, MT1E, PLAUR, FNDC1, AEBP1, MSMB, IVL, LAMA3, ID2, WNT7B, KLHDC7A, SNX31, KRTAP5-9, PDGFRB, PSCA, CTSV, PPARG, FCGR3A, KRT6C, AXL, TLE2, SULT2A1, NKG7, MSC, SDCBP2, MS4A4A, EMILIN1, PPP1R14C, FAP, C3AR1, SYTL1, CHI3L1, CLIC4, FIBIN, ACTA2, F3, EPSTI1, CHST11, CAV2, HAPLN3, HOXB5, TAGLN, ITGB2, CYBRD1, UPK3A, ARSI, COL6A2, FPR3, TGFBI, FBP1, DES, DHRS2, C1QA, MMP9, SLAMF8, POSTN, PHGR1, CRACR2B, MMP3, KRT20, CD44, FOLR2, SNCG, COL11A1, UCHL1, GGT6, FMOD, MELTF, GREM1, OLFML3, TNNI2, TMEM97, PPP1R3C, FGFBP1, SPINK1, FKBP5, CTSE, MT-ND5, IGFBP3, TM4SF1, SPHK1, OLR1, MECOM, CAV1, TRIM31, RAPGEFL1, FOXQ1, ST3GAL5, PXDN, LYPD6B, TYROBP, PALLD, SLC44A3, S100A4, CSF1R, MXRA8, LRATD1, SHROOM1, S100A9, C1R, AZGP1, ELF3, TGM2, SFRP4, RARRES2, HLA-DPB1, OVGP1, TUBA1A, SRPX, FYB1, FAM3D, FCRLB, RGS2, TBX1, EEF1A2, ADGRF1, PNCK, PTK6, ECM1, ERBB3, DEGS1, TFF1, CHRDL2, HMGCS2, SMIM22, TRAK1, CDC25B, G0S2, NNMT, VSIG4, COL6A3, COXFA4L3, DSC3, TOX3, SULF1, FAM174B, SPI1, UPK3B, BMP2, CCL11, BAMBI, BMP3, HTRA3, EFEMP1, MYADM, PLCD3, ARL14, DSG3, PM20D1, CYP4F12, CCL4, PDZK1IP1, DSP, FGFR3, SERPINB4, ICA1, MPEG1, FAM3B, NIBAN1, RHCG, COL15A1, MYCL, TMPRSS4, SLC16A1, HLA-DRA, SMAD6, ANXA5, HAVCR2, GDF15, THEMIS2, VSIG2

Column: table1.xls-Table_S3-Unnamed_3
Caption: Click here for additional data file
Genes (184): TOX3, SFRP2, INHBA, SLC14A1, AGR2, TGFBI, CD109, CCL21, CYP4B1, MT2A, ADAMTSL4, SPHK1, GDF15, SHH, CALML3, C1QA, KRT6A, GPRC5C, FBP1, TBX3, SLC16A1, MMP11, CCL18, FOXQ1, DSP, CYP4F22, LYZ, PI3, ANXA1, UPK3A, MFAP5, ID1, UCHL1, COL5A1, ST3GAL5, CAV1, FAM3D, SFRP4, COMP, CALML5, TGM2, TBX2, S100P, COL3A1, GSTA1, COL11A1, SPTSSB, PPARG, UPK1A, TBX1, MSN, THBS1, TRNP1, SPRR1B, PPFIBP2, GPR15LG, GGT6, CRACR2B, FNDC1, KRT16, SERPINE1, COL1A2, CCN2, BTBD16, SPARC, DCN, COL5A2, FBN1, PPP1R3C, SCNN1B, TUBB6, CD14, DHRS2, PSCA, DSC2, AHNAK2, GJB2, THBS2, CRTAC1, GOLT1A, CTSE, FABP6, CYP4F8, AEBP1, PRRX1, SPINK1, PLA2G2F, KRT5, PCP4L1, KRT6B, TLE2, APOE, LUM, DEGS2, COL12A1, CTHRC1, EFEMP1, CLCA4, ISLR, SPP1, SULF1, HMGCS2, C1QB, DPT, CCDC80, TNFAIP6, SULF2, ELF3, FLNA, S100A9, BAMBI, CYP3A5, KRT20, ARL14, VCAN, POSTN, TFF1, CYP4F12, DSC3, LOX, TRIM31, C1QC, ICAM1, KLHDC7A, IGF2BP2, FCGR3A, COL10A1, CAPN5, FN1, FAM3B, HTRA3, FAM174B, CPXM1, RNF128, CHI3L1, UPK2, TMPRSS2, AKR1C2, AKR1C3, S100A7, BHMT, FXYD3, CAPS, AQP3, CXCL9, ADAMTS2, KRT14, SNX31, FOXA1, COL6A2, CLIC4, ANXA10, GREM1, CXCL10, OLFML2B, TNC, C1S, SLC44A4, HSD17B2, LGALS4, GPX2, ERN2, DSG3, TIMP2, COL1A1, CTSK, VSIG2, GATA3, FGFBP1, NNMT, PADI3, CHST11, COL6A1, MMP9, BCAS1, COL6A3, CD163, SMIM22, SNCG, HPGD, TESC, HID1, S100A8, SCNN1G

Column: table1.xls-Table_S3-Unnamed_6
Caption: Click here for additional data file
Genes (181): GPR15LG, CTHRC1, UPK3A, DCN, ANXA10, FBN1, KRT20, SULF1, LUM, ELF3, LOX, AKR1C3, HMGCS2, BAMBI, COMP, SNX31, COL5A1, CAPN5, CLIC4, DEGS2, FAM3B, SLC14A1, GGT6, KRT14, LYZ, DSP, OLFML2B, TGFBI, TNFAIP6, CHST11, NNMT, CTSE, EFEMP1, AKR1C2, IGF2BP2, PADI3, INHBA, RNF128, FXYD3, CTSK, SCNN1B, PSCA, PCP4L1, COL6A3, CYP4F8, FNDC1, KRT16, CYP3A5, SCNN1G, TRIM31, SPHK1, FAM174B, KRT6B, COL3A1, TRNP1, S100A8, CD163, ADAMTS2, ISLR, HTRA3, TNC, TFF1, TBX2, SERPINE1, ERN2, CCL21, CAV1, TLE2, PPFIBP2, GDF15, C1QA, CYP4F22, MT2A, THBS2, GJB2, SHH, MMP9, S100A7, CXCL9, ST3GAL5, SPINK1, COL10A1, C1QB, FOXQ1, MMP11, SPP1, DSG3, CAPS, FOXA1, CRACR2B, UPK2, COL1A2, BHMT, CPXM1, MFAP5, FABP6, SPRR1B, PI3, SLC16A1, SFRP2, FGFBP1, VSIG2, THBS1, HSD17B2, UPK1A, DSC2, ID1, CLCA4, PPARG, LGALS4, S100P, AGR2, CYP4F12, UCHL1, CCL18, TMPRSS2, CCN2, CXCL10, COL1A1, KLHDC7A, C1S, COL6A2, TBX3, C1QC, GPX2, COL11A1, CHI3L1, AHNAK2, DSC3, MSN, ARL14, CD14, TBX1, HID1, POSTN, TGM2, BCAS1, COL5A2, FN1, TESC, FLNA, COL6A1, SMIM22, DHRS2, SFRP4, BTBD16, APOE, CCDC80, DPT, GOLT1A, SLC44A4, GREM1, PRRX1, CD109, S100A9, SNCG, AEBP1, FCGR3A, GPRC5C, KRT6A, ANXA1, SPTSSB, PPP1R3C, CRTAC1, VCAN, SPARC, CALML5, CYP4B1, TIMP2, AQP3, TUBB6, GATA3, KRT5, PLA2G2F, TOX3, ICAM1, HPGD, SULF2, FBP1, FAM3D, COL12A1
